Paper: PMC3669920
Source: Rummagene, which extracts columns of genes from supplementary tables. Genes are given as human symbols even where the study used another organism, and not in the table's order.

Column: tp201333a.nxml--GENE
Caption: of linkage scores between the 10 NSP loci in our data are shown in **Table 1**  Pairwise correlations between linkage signals across 123 multiplex schizophrenia familiesNCSTNPSEN2APH1APSEN1APH1BPSENENBACE1NRG1NRG3ERBB4
Genes (10): APH1B NCSTN PSEN2 NRG1 PSEN1 ERBB4 PSENEN NRG3 APH1A BACE1
